Paper: PMC5534961
Source: Rummagene, which extracts columns of genes from supplementary tables. Genes are given as human symbols even where the study used another organism, and not in the table's order.

Column: tp201793x7.xlsx-Table_S3-Supplemental_Table_S3_-_qRT-PCR_Primers
Caption: Click here for additional data file
Genes (5): GAPDH, IDE, IPO8, MYO16, POLR2A

Column: tp201793a.nxml--Location
Caption: previously shown to be associated with neurodevelopmental or neuropsychiatric diseases or disorders of interest (**Table 2**)  5hmC sites enriched in the (a) MDD group and (b) control groupMYO16CACNA1AKCNH8TGABCA2IDEAAK1LINC00578PKP1DDCADCY8AUTS2
Genes (11): AAK1, ABCA2, ADCY8, AUTS2, CACNA1A, DDC, IDE, KCNH8, MYO16, PKP1, TG
